Source: Rummagene, which extracts columns of genes from supplementary tables. Genes are given as human symbols even where the study used another organism, and not in the table's order.

Genes (12): BBS9, C12orf57, C2, C3, C4A, C5, C6, C9, PLAC8, POLR3H, SUPT20H, TBL1XR1
Column: ao4c02129_si_001.pdf-0-Carbon_number

Paper: PMC11171097
